Paper: PMC9279659
Source: Rummagene, which extracts columns of genes from supplementary tables. Genes are given as human symbols even where the study used another organism, and not in the table's order.

Column: Table2.XLSX-LUSC_RNA_DNA_overlap-Hugo_Symbol
Caption: Click here for additional data file
Genes (56): ARHGAP35, ARID1A, ARID1B, BCR, BRAF, CDH10, CDH11, CDKN2A, CREBBP, CUL3, DROSHA, EP300, ESR1, FAT1, FAT3, FBXW7, FGFR2, FGFR3, FN1, HRAS, KDM6A, KEAP1, KLF5, KMT2C, KMT2D, LATS2, LRP1B, MAML2, MB21D2, NCOA2, NF1, NFE2L2, NOTCH1, NPEPPS, NRAS, NRK, NSD1, PABPC1, PDGFRA, PIK3CA, POLQ, PRKCB, PTEN, RAD21, RASA1, RB1, RHPN2, RNF213, SALL4, STAG2, SUSD2, TNC, TP53, USP6, USP8, ZNF521

Column: Table2.XLSX-LUSC_RNA_DNA_overlap-HGNC_Ensembl_Gene_ID
Caption: Click here for additional data file
Genes (52): ARHGAP35, ARID1A, ARID1B, BCR, BRAF, CDH10, CDH11, CDKN2A, CREBBP, CUL3, DROSHA, EP300, ESR1, FAT1, FAT3, FBXW7, FGFR2, FGFR3, FN1, HRAS, KDM6A, KLF5, KMT2C, KMT2D, LATS2, LRP1B, MAML2, MB21D2, NCOA2, NF1, NFE2L2, NOTCH1, NPEPPS, NRAS, NRK, NSD1, PABPC1, PDGFRA, PIK3CA, POLQ, PRKCB, PTEN, RAD21, RASA1, RB1, SALL4, STAG2, SUSD2, TNC, TP53, USP6, USP8

Column: Table2.XLSX-LUSC_DNA_only-Hugo_Symbol
Caption: Click here for additional data file
Genes (57): ARHGAP35, ARID1A, ARID1B, BCR, BRAF, CDH10, CDH11, CDKN2A, CREBBP, CUL3, DROSHA, EBF1, EP300, ESR1, FAM135B, FAT1, FAT3, FBXW7, FGFR2, FGFR3, FLT4, FN1, HLA-A, KDM6A, KEAP1, KMT2C, KMT2D, LATS2, LRP1B, MAML2, MB21D2, NCOA2, NF1, NFE2L2, NOTCH1, NPEPPS, NRK, NSD1, PABPC1, PDGFRA, PIK3CA, POLQ, PRKCB, PTEN, RAD21, RASA1, RB1, RHPN2, RNF213, SALL4, STAG2, SUSD2, TNC, TP53, USP6, USP8, ZNF521

Column: Table2.XLSX-LUSC_DNA_only-HGNC_Ensembl_Gene_ID
Caption: Click here for additional data file
Genes (53): ARHGAP35, ARID1A, ARID1B, BCR, BRAF, CDH10, CDH11, CDKN2A, CREBBP, CUL3, DROSHA, EBF1, EP300, ESR1, FAM135B, FAT1, FAT3, FBXW7, FGFR2, FGFR3, FLT4, FN1, HLA-A, KDM6A, KMT2C, KMT2D, LATS2, LRP1B, MAML2, MB21D2, NCOA2, NF1, NFE2L2, NOTCH1, NPEPPS, NRK, NSD1, PABPC1, PDGFRA, PIK3CA, POLQ, PRKCB, PTEN, RAD21, RASA1, RB1, SALL4, STAG2, SUSD2, TNC, TP53, USP6, USP8

Column: Table2.XLSX-BLCA_RNA_DNA_overlap-Hugo_Symbol
Caption: Click here for additional data file
Genes (73): ARHGAP5, ARID1A, ARID1B, ARID2, ASXL2, ATM, BIRC6, BRAF, BRCA2, BRD4, CASP8, CDH1, CDKN1A, CDKN2A, CHD2, CHD4, CREBBP, DNAJB1, ELF3, EP300, ERBB2, ERBB3, ERCC2, FANCF, FAT1, FBXW7, FGFR1, FGFR3, GNA13, H3C2, HRAS, HSPG2, IDH2, IRS4, KDM6A, KLF5, KMT2A, KMT2C, KMT2D, KRAS, LRIG3, MAP2K1, MECOM, NCOR1, NF1, NFE2L2, NOTCH2, PIK3CA, PIK3CB, PPT2, PSIP1, PTEN, RAF1, RB1, RBM10, RHOA, RNF213, RXRA, SETD2, SF3B1, SMARCA4, STAG2, TAF15, TP53, TP63, TRIP11, TRRAP, TSC1, TSC2, WDR45, ZFHX3, ZFP36L1, ZNF429

Column: Table2.XLSX-BLCA_RNA_DNA_overlap-HGNC_Ensembl_Gene_ID
Caption: Click here for additional data file
Genes (69): ARID1A, ARID1B, ARID2, ASXL2, ATM, BIRC6, BRAF, BRCA2, BRD4, CASP8, CDH1, CDKN1A, CDKN2A, CHD2, CHD4, CREBBP, DNAJB1, ELF3, EP300, ERBB2, ERBB3, ERCC2, FANCF, FAT1, FBXW7, FGFR1, FGFR3, GNA13, HRAS, HSPG2, IDH2, IRS4, KDM6A, KLF5, KMT2A, KMT2C, KMT2D, KRAS, LRIG3, MAP2K1, MECOM, NCOR1, NF1, NFE2L2, NOTCH2, PIK3CA, PIK3CB, PPT2, PSIP1, PTEN, RAF1, RB1, RBM10, RHOA, RXRA, SETD2, SF3B1, SMARCA4, STAG2, TP53, TP63, TRIP11, TRRAP, TSC1, TSC2, WDR45, ZFHX3, ZFP36L1, ZNF429

Column: Table2.XLSX-BLCA_DNA_only-Hugo_Symbol
Caption: Click here for additional data file
Genes (67): ARHGAP5, ARID1A, ARID1B, ARID2, ASXL2, ATM, BIRC6, BRAF, BRCA2, BRD4, CASP8, CDH1, CDKN1A, CDKN2A, CHD2, CHD4, CREBBP, EP300, ERBB2, ERBB3, ERBB4, ERCC2, FAT1, FBXW7, FGFR1, FGFR3, FLT4, GNA13, GRIN2A, H3C2, HLA-A, HSPG2, IRS4, KDM6A, KLF5, KMT2A, KMT2C, KMT2D, KRAS, LRIG3, MAP2K1, MECOM, NCOR1, NF1, NFE2L2, NOTCH2, PIK3CA, PIK3CB, PREX2, PSIP1, PTEN, RB1, RBM10, RNF213, SETD2, SF3B1, SMARCA4, STAG2, TP53, TP63, TRIP11, TRRAP, TSC1, TSC2, WDR45, ZFHX3, ZNF429

Column: Table2.XLSX-BLCA_DNA_only-HGNC_Ensembl_Gene_ID
Caption: Click here for additional data file
Genes (64): ARID1A, ARID1B, ARID2, ASXL2, ATM, BIRC6, BRAF, BRCA2, BRD4, CASP8, CDH1, CDKN1A, CDKN2A, CHD2, CHD4, CREBBP, EP300, ERBB2, ERBB3, ERBB4, ERCC2, FAT1, FBXW7, FGFR1, FGFR3, FLT4, GNA13, GRIN2A, HLA-A, HSPG2, IRS4, KDM6A, KLF5, KMT2A, KMT2C, KMT2D, KRAS, LRIG3, MAP2K1, MECOM, NCOR1, NF1, NFE2L2, NOTCH2, PIK3CA, PIK3CB, PREX2, PSIP1, PTEN, RB1, RBM10, SETD2, SF3B1, SMARCA4, STAG2, TP53, TP63, TRIP11, TRRAP, TSC1, TSC2, WDR45, ZFHX3, ZNF429

Column: Table2.XLSX-GBM_RNA_DNA_overlap-Hugo_Symbol; Table2.XLSX-GBM_RNA_DNA_overlap-HGNC_Ensembl_Gene_ID
Caption: Click here for additional data file
Genes (25): ARID1A, ATRX, AXIN1, BCOR, BRAF, CDKN2A, COL1A1, CUX1, EGFR, FANCC, FGFR4, IDH1, KMT2D, LZTR1, MAP3K1, MED12, NF1, PDGFRA, PIK3CA, PIK3R1, PTEN, PTPN11, RB1, STAG2, TP53

Column: Table2.XLSX-GBM_DNA_only-Hugo_Symbol; Table2.XLSX-GBM_DNA_only-HGNC_Ensembl_Gene_ID
Caption: Click here for additional data file
Genes (27): ATRX, BCL11B, BCOR, BRAF, CACNA1D, CDKN2A, COL1A1, CUX1, DCAF12L2, EGFR, FAT4, FGFR4, KMT2D, LRP1B, LZTR1, MAP3K1, MED12, NF1, PDGFRA, PIK3CA, PIK3CB, PTEN, RB1, SMO, STAG2, TET1, TP53

Column: Table7.XLSX-LUSC-Hugo_Symbol
Caption: Click here for additional data file
Genes (5): BRAF, CDKN2A, FGFR3, PTEN, TP53

Column: Table7.XLSX-BLCA-Hugo_Symbol
Caption: Click here for additional data file
Genes (7): CDKN2A, ERBB2, ERBB3, FGFR3, KRAS, PIK3CA, TP53

Column: Table6.XLSX-LUSC-Hugo_Symbol
Caption: Click here for additional data file
Genes (34): ARID1B, BCR, BRAF, CDH11, CDKN2A, CREBBP, CUL3, DROSHA, EP300, FAT1, FGFR3, KEAP1, KMT2C, KMT2D, LATS2, LRP1B, MAML2, NCOA2, NFE2L2, NOTCH1, NPEPPS, NSD1, PDGFRA, PIK3CA, PTEN, RAD21, RASA1, RB1, RHPN2, RNF213, STAG2, TNC, TP53, USP8

Column: Table6.XLSX-BLCA-Hugo_Symbol
Caption: Click here for additional data file
Genes (47): ARID1A, ARID1B, BRAF, BRCA2, BRD4, CDH1, CDKN2A, CHD2, CHD4, DNAJB1, ELF3, EP300, ERBB2, ERBB3, ERCC2, FAT1, FGFR3, GNA13, HRAS, HSPG2, IRS4, KDM6A, KLF5, KMT2C, KMT2D, KRAS, LRIG3, MECOM, NF1, PIK3CA, PREX2, PSIP1, PTEN, RB1, RBM10, RNF213, RXRA, SETD2, SF3B1, SMARCA4, STAG2, TP53, TP63, TRIP11, TRRAP, TSC2, ZFP36L1

Column: Table9.XLSX-LUSC-Hugo_Symbol
Caption: Click here for additional data file
Genes (50): CERT1, COL10A1, COL11A1, COL11A2, COL12A1, COL13A1, COL14A1, COL15A1, COL16A1, COL17A1, COL18A1, COL19A1, COL1A1, COL1A2, COL20A1, COL21A1, COL22A1, COL23A1, COL24A1, COL25A1, COL26A1, COL27A1, COL28A1, COL2A1, COL3A1, COL4A1, COL4A2, COL4A3, COL4A4, COL4A5, COL4A6, COL5A1, COL5A2, COL5A3, COL6A1, COL6A2, COL6A3, COL6A5, COL6A6, COL7A1, COL8A1, COL8A2, COL9A1, COL9A2, COL9A3, COLEC10, COLEC11, COLEC12, COLGALT2, COLQ

Column: Table9.XLSX-BLCA-Hugo_Symbol
Caption: Click here for additional data file
Genes (48): CERT1, COL10A1, COL11A1, COL11A2, COL12A1, COL13A1, COL14A1, COL15A1, COL16A1, COL17A1, COL18A1, COL19A1, COL1A1, COL1A2, COL20A1, COL21A1, COL22A1, COL23A1, COL24A1, COL25A1, COL27A1, COL28A1, COL2A1, COL3A1, COL4A1, COL4A2, COL4A3, COL4A4, COL4A5, COL4A6, COL5A1, COL5A2, COL5A3, COL6A1, COL6A2, COL6A3, COL6A5, COL6A6, COL7A1, COL8A1, COL8A2, COL9A1, COL9A2, COL9A3, COLEC11, COLEC12, COLGALT2, COLQ

Column: Table9.XLSX-GBM-Hugo_Symbol
Caption: Click here for additional data file
Genes (45): CERT1, COL11A1, COL11A2, COL12A1, COL13A1, COL14A1, COL15A1, COL16A1, COL17A1, COL18A1, COL19A1, COL1A1, COL1A2, COL20A1, COL21A1, COL22A1, COL23A1, COL24A1, COL25A1, COL27A1, COL28A1, COL2A1, COL3A1, COL4A1, COL4A2, COL4A3, COL4A4, COL4A5, COL4A6, COL5A1, COL5A2, COL5A3, COL6A1, COL6A2, COL6A3, COL6A5, COL6A6, COL7A1, COL9A1, COL9A3, COLEC10, COLEC11, COLEC12, COLQ, POU2AF3

Column: Table3.XLSX-LUSC_RNA_DNA_overlap-Hugo_Symbol
Caption: Click here for additional data file
Genes (10): ARID1A, BRAF, CDKN2A, FGFR2, FGFR3, HRAS, NF1, NRAS, PIK3CA, PTEN

Column: Table3.XLSX-LUSC_DNA_only-Hugo_Symbol
Caption: Click here for additional data file
Genes (5): BRAF, CDKN2A, ESR1, NF1, PIK3CA

Column: Table3.XLSX-BLCA_RNA_DNA_overlap-Hugo_Symbol
Caption: Click here for additional data file
Genes (15): ARID1A, ATM, BRAF, CDKN2A, ERBB2, ERCC2, FGFR3, HRAS, KDM6A, KRAS, NF1, PIK3CA, PTEN, TSC1, TSC2

Column: Table3.XLSX-BLCA_DNA_only-Hugo_Symbol
Caption: Click here for additional data file
Genes (12): ARID1A, ATM, BRCA2, CDKN2A, ERCC2, FGFR3, KDM6A, NF1, PIK3CA, PTEN, TSC1, TSC2

Column: Table3.XLSX-BLCA_RNA_only-Hugo_Symbol
Caption: Click here for additional data file
Genes (7): CDKN2A, ERBB2, FGFR3, KDM6A, KRAS, PIK3CA, PTEN

Column: Table3.XLSX-GBM_RNA_DNA_overlap-Hugo_Symbol
Caption: Click here for additional data file
Genes (6): BRAF, CDKN2A, EGFR, IDH1, PIK3CA, PTEN

Column: Table8.XLSX-Sheet1-Hugo_Symbol
Caption: Click here for additional data file
Genes (7): CBLC, CDKN2A, FAT1, FAT2, FGFR4, NF1, NTRK2
